Paper: PMC9874324
Gene lists read by software from the paper's tables and supplementary files (Rummagene). Names were converted to human gene symbols, whatever the organism studied; row order is not kept.

Column: Table_1.docx-2-Protein
Caption: rabbit cecum were scored by two independent observers according to the previous studies ( **Tables S1-2**)  Click here for additional data file
Genes (94): ACADL ACO2 ACOD1 ACSL1 ACTN4 APBB1IP APPL2 ARHGAP12 ARHGAP15 ARL6IP5 ATP13A3 ATXN10 BDH2 BRI3BP C18orf32 CAMK1D CD40 CD74 CDC123 CHCHD4 CHDH CLASP2 COX6B1 CRP CYP51A1 DCUN1D5 FGA FGL1 FKBP5 GALNT7 GCFC2 GPI GPR155 HADHA HFE HIBCH HNRNPAB HNRNPD HPRT1 HS1BP3 HSPA4L JAGN1 KIAA0513 KMO KRT2 LAMP1 LDAH LEMD3 LGALS9 LPCAT3 LRRC8D MAN1A1 MAP7D1 MCM5 MFSD1 NAAA NAMPT NCF4 NDUFA10 NHSL2 NPL NUDT5 PKM PLGRKT PLIN2 PPAT PRMT5 PSMB6 PTCD3 PTPRC QPCT RCSD1 SAE1 SCIN SEC11C SELENON SEMA4D SH3BP4 SH3KBP1 SLC15A3 SLC7A5 SOAT1 SPTLC2 SSR1 TAP2 TAPBP TAPBPL TBCC TLR2 TMED2 TXNDC11 UQCRQ WARS2 ZNF879
